Paper: PMC12683098
Gene lists read by software from the paper's tables and supplementary files (Rummagene). Names were converted to human gene symbols, whatever the organism studied; row order is not kept.

Column: main.nxml-Table_2-Gene
Genes (11): FADS2 HSPA1A FABP1 CASP6 CAT ACOX1 LPL SREBF2 SOD1 GAPDH ACTB
